Paper: PMC9318948
Source: Rummagene, which extracts columns of genes from supplementary tables. Genes are given as human symbols even where the study used another organism, and not in the table's order.

Column: life-12-01064.nxml--RefGene_Name
Caption: signal for onions and garlic, one signal for wine and nine signals for beer (**Table 4**)  Results for basic model epigenome-wide association studyKIFC1SRCIN1CCDC149GRK5SLC7A11PHGDHJDP2 *LOC100132354SHMT2 *
Genes (6): PHGDH, KIFC1, CCDC149, GRK5, SRCIN1, SLC7A11
